Paper: PMC6221321
Gene lists read by software from the paper's tables and supplementary files (Rummagene). Names were converted to human gene symbols, whatever the organism studied; row order is not kept.

Column: pone.0207027.s010.xlsx-Sheet1-Unnamed_1; pone.0207027.s010.xlsx-Sheet1-Unnamed_3
Caption: and their potential transcription regulators (see details in Methods). Our results are shown in **S9**  Small compounds negatively correlated with dependence-associated DEGs and the potential transcription regulators after morphine administration.(A) Small compounds negatively correlated with dependence-associated DEGs induced by morphine. (B) Small compounds negatively correlated with the transcription regulators induced by morphine.(XLSX)  Click here for additional data file
Genes (25): ACER2 BAIAP2 BRF2 BTRC CSRNP1 CTCF CYP26A1 DAPK1 E2F6 FUT9 GRIN1 H3C2 HDAC6 KCNK13 KLF2 MACROH2A2 MEF2A MEF2C NUMB PLEKHF1 PTAFR RBM12 SUZ12 TAF1 ZKSCAN1

Column: pone.0207027.s007.docx-0-Transcription_Regulators
Caption: tool [44]. Our analysis showed that 17 transcription regulators potentially modulated morphine-responsive dependence-associated DEGs (**S6 Table**)  Significantly enriched transcription regulators and associated harmful effects after morphine exposure.(DOCX)  Click here for additional data file
Genes (13): BRF2 E2F1 HDAC6 HDAC8 MEF2A MEF2C NR4A1 SAP30 SIN3A SUZ12 TAF1 ZBTB33 ZKSCAN1

Column: pone.0207027.s008.docx-0-Transcription_Regulators
Caption: morphine-responsive dependence-associated DEGs (S6 Table), while that 12 transcription regulators modulated heroin-responsive dependence-associated DEGs (**S7 Table**)  Significantly enriched transcription regulators and associated harmful effects after heroin exposure.(DOCX)  Click here for additional data file
Genes (8): CCNT2 CHD2 CREB1 EGR1 MAX MAZ PHF8 SUZ12

Column: pone.0207027.s011.xlsx-Sheet1-Unnamed_1; pone.0207027.s011.xlsx-Sheet1-Unnamed_3
Caption: potential transcription regulators (see details in Methods). Our results are shown in S9 and **S10**  Small compounds negatively correlated with dependence-associated DEGs and the potential transcription regulators after heroin administration.(A) Small compounds negatively correlated with dependence-associated DEGs induced by heroin. (B) Small compounds negatively correlated with the transcription regulators induced by heroin.(XLSX)  Click here for additional data file
Genes (28): ACE ACSL4 CCNT2 CEP350 CREB1 CTCF DAPK1 E2F6 EGR1 EXTL1 FAAH FBRSL1 FEM1C KIF23 KLF2 MAX MPDU1 NCS1 PCSK9 PHF8 PLEKHF1 PTBP3 RPL7L1 SLC35D1 SPON2 TBC1D2B TMTC4 TOR3A
